Paper: PMC4710658 (part 2 of 7)
Source: Rummagene, which extracts columns of genes from supplementary tables. Genes are given as human symbols even where the study used another organism, and not in the table's order.

Column: 204_2015_1658_MOESM2_ESM.xlsx-Suppl_Table_2_-_Sheet_2-Unnamed_25
Caption: Supplementary material 2 (XLSX 6239 kb)
Genes (33): ITGA1, MYOCD, SMARCA2, CDC27, EDIL3, NF1, SLC8A1, TGFB2, PDGFA, LMAN1, EDN1, MMP16, KMT2A, SESN3, FLT1, MAP4K5, PRKG1, CDK13, SRPRA, DMD, DLG1, HSPD1, IQGAP1, FANCB, SLAIN2, CDK14, CUL5, TP53BP1, NF2, CBL, ITGB3, TMTC3, MET

Column: 204_2015_1658_MOESM2_ESM.xlsx-Suppl_Table_2_-_Sheet_2-Unnamed_26
Caption: Supplementary material 2 (XLSX 6239 kb)
Genes (33): EVI5, ITGA1, CUL5, DLG1, CDK6, VMP1, ZNF660, CDC27, TPR, NES, TLR4, PRKG1, MAP3K1, ITGB3, EPRS1, FRYL, CCNE2, PTPN11, FN1, IL6ST, MET, FLT1, NF1, UHMK1, ROCK2, EDN1, NIPBL, DMD, CCND2, MDFIC, MAP4K5, SMCHD1, TLK1

Column: 204_2015_1658_MOESM2_ESM.xlsx-Suppl_Table_2_-_Sheet_2-Unnamed_27
Caption: Supplementary material 2 (XLSX 6239 kb)
Genes (29): MDFIC, PTPN11, PSME4, CCNE2, PDGFA, SLC8A1, TGFB2, TP53BP1, SESN3, MAP3K1, CLIP1, HSP90AB1, INHBA, ROCK2, MAP4K5, SRPRA, ITGB3, EDN1, TFPI, IL6ST, ITGA1, SLAIN2, THBS1, CAB39, NF2, CCNK, AFF3, MAP3K5, IQGAP1

Column: 204_2015_1658_MOESM2_ESM.xlsx-Suppl_Table_2_-_Sheet_2-Unnamed_28
Caption: Supplementary material 2 (XLSX 6239 kb)
Genes (30): HSPD1, CCND2, MAP3K1, CCNK, TGFB2, MCM4, DDX3X, INHBA, PRKG1, DLG1, SMCHD1, MAP4K5, MDM2, TLR4, MET, IL6ST, TMTC3, KDM6A, FRYL, CPAP, KMT2A, DDR2, PCM1, CCNE2, ZNF660, IQGAP1, EDN1, CDK6, PTPN11, PDGFA

Column: 204_2015_1658_MOESM2_ESM.xlsx-Suppl_Table_2_-_Sheet_2-Unnamed_29
Caption: Supplementary material 2 (XLSX 6239 kb)
Genes (30): AGFG1, PCM1, ROCK2, TGFB2, DST, ANGPT1, NIPBL, MET, PRKG1, MDFIC, FRYL, THBS1, CCNE2, CSNK2A1, IQGAP1, PDGFA, CCNK, DLG1, NF1, AFF3, TLR4, INHBA, EPRS1, PSME4, VMP1, MAPKAPK2, ZNF660, CAB39, PAPPA, MDM2

Column: 204_2015_1658_MOESM2_ESM.xlsx-Suppl_Table_2_-_Sheet_2-Unnamed_30
Caption: Supplementary material 2 (XLSX 6239 kb)
Genes (28): TLR4, SRPRA, MDM2, SLC8A1, CCNE2, TP53BP1, TMTC3, DDX3X, KMT2A, PSME4, CAB39, ANGPT1, MDFIC, DLG1, TLK1, PTPRA, AFF3, CPAP, ROCK2, FLT1, ITGB3, PRMT2, CDC27, SRRT, PTPRD, ITGA1, NES, DDR2

Column: 204_2015_1658_MOESM2_ESM.xlsx-Suppl_Table_2_-_Sheet_2-Unnamed_31
Caption: Supplementary material 2 (XLSX 6239 kb)
Genes (24): ZNF660, MDFIC, KMT2A, MET, ASPM, NF2, SPTBN1, DDR2, IQGAP1, CAB39, CDK13, IL6ST, MAPKAPK2, VMP1, CCND2, ANGPT1, EDN1, DLG1, NCOA2, MAP3K1, CDK14, PSME4, VAPB, FRYL

Column: 204_2015_1658_MOESM2_ESM.xlsx-Suppl_Table_2_-_Sheet_2-Unnamed_32
Caption: Supplementary material 2 (XLSX 6239 kb)
Genes (26): THBS1, CCNK, TP53BP1, DST, TLR4, SERPINE1, CDK6, IQGAP1, ANKRD1, FRYL, HSPD1, MAP4K5, MET, ROCK2, MYOCD, CDC27, NCOA2, CSNK2A1, DMD, RCAN1, SRRT, ITGA1, PTPRA, PDGFA, INHBA, AFF3

Column: 204_2015_1658_MOESM2_ESM.xlsx-Suppl_Table_2_-_Sheet_2-Unnamed_33
Caption: Supplementary material 2 (XLSX 6239 kb)
Genes (26): PRKG1, EDN1, AFF3, CCNE2, USP10, DDR2, CDH4, PDGFA, EPRS1, FBN1, VAPB, DLG1, KMT2A, PTBP3, DDX3X, ANKRD1, MYOCD, CDCA2, CAB39, MDM2, MAP3K1, ITGA1, TPP2, KIRREL1, SPTBN1, MET

Column: 204_2015_1658_MOESM2_ESM.xlsx-Suppl_Table_2_-_Sheet_2-Unnamed_34
Caption: Supplementary material 2 (XLSX 6239 kb)
Genes (25): ANGPT1, MAP3K1, SPTBN1, UHMK1, CCNE2, TLR4, HSPD1, MCM4, AGFG1, PDGFA, PTPN11, SRPRA, NIPBL, KMT2A, KIRREL1, ITGA1, MAPKAPK2, DMD, MDFIC, CCNK, VMP1, SERPINE1, OXTR, E2F3, DLG1

Column: 204_2015_1658_MOESM2_ESM.xlsx-Suppl_Table_2_-_Sheet_2-Unnamed_35
Caption: Supplementary material 2 (XLSX 6239 kb)
Genes (25): PTBP3, EPRS1, CCND2, FBN1, PTPRD, SRRT, PSME4, PTPN11, MAP3K5, TGFB2, CAB39, PDGFA, CPAP, CDC27, DST, HSPD1, DLG1, MDFIC, ITGA1, SESN3, MAP3K1, FN1, KIRREL1, DDR2, TP53BP1

Column: 204_2015_1658_MOESM2_ESM.xlsx-Suppl_Table_2_-_Sheet_2-Unnamed_36
Caption: Supplementary material 2 (XLSX 6239 kb)
Genes (26): RCAN1, CDK13, SRPRA, IQGAP1, DLG1, CPAP, MDFIC, TGFB2, NF1, MYOCD, EPRS1, MAP3K1, EPB41L5, THBS1, DMD, EDN1, E2F3, PRMT2, TLR4, NIPBL, FLT1, VAPB, TPP2, PDGFA, SPTBN1, CDK6

Column: 204_2015_1658_MOESM2_ESM.xlsx-Suppl_Table_2_-_Sheet_2-Unnamed_37
Caption: Supplementary material 2 (XLSX 6239 kb)
Genes (23): EDN1, PCM1, DLG1, RCAN1, CCND2, NF2, SCYL2, PTPN11, DMD, DDR2, ITGB3, DDX3X, SERPINE1, HSPD1, SRPRA, PRMT2, NPR3, CAB39, SPTBN1, MAP3K5, CCNK, MDFIC, MET

Column: 204_2015_1658_MOESM2_ESM.xlsx-Suppl_Table_2_-_Sheet_2-Unnamed_38
Caption: Supplementary material 2 (XLSX 6239 kb)
Genes (24): NPR3, MAPKAPK2, CDC27, IL6ST, THBS1, CSNK2A1, USP10, MDFIC, EPRS1, TGFB2, MYOCD, EPB41L5, HSPD1, LIMA1, NF1, TNFRSF10D, CCND2, KAT6A, AGFG1, TLK1, FBN1, PDGFA, CCNK, ATRX

Column: 204_2015_1658_MOESM2_ESM.xlsx-Suppl_Table_2_-_Sheet_2-Unnamed_39
Caption: Supplementary material 2 (XLSX 6239 kb)
Genes (22): EDN1, PTPN11, TLK1, THBS1, SRRT, ITGB3, EPRS1, APPL2, PCM1, NF2, INHBA, DLG1, E2F3, KIRREL1, TLR4, MAP4K5, DDX3X, NES, TNKS2, DDR2, SRPRA, ITGA1

Column: 204_2015_1658_MOESM2_ESM.xlsx-Suppl_Table_2_-_Sheet_2-Unnamed_40
Caption: Supplementary material 2 (XLSX 6239 kb)
Genes (22): TGFB2, SRPRA, NEDD9, CBL, SOS2, TLR4, MDFIC, MBNL2, MAPKAPK2, TNFRSF10D, PRKG1, DDX3X, MAP3K1, ASPM, CCNK, MAP3K5, NIPBL, CAB39, MAP4K5, EDN1, IL6ST, CCND2

Column: 204_2015_1658_MOESM2_ESM.xlsx-Suppl_Table_2_-_Sheet_2-Unnamed_41
Caption: Supplementary material 2 (XLSX 6239 kb)
Genes (22): EDN1, VAPB, MDM2, NF2, CDC27, PRKG1, UHMK1, ROCK2, SRRT, CCNE2, THBS1, FLT1, MAPKAPK2, NF1, RBM26, INHBA, KIRREL1, CCND2, RCAN1, AKT3, MYOCD, CCNK

Column: 204_2015_1658_MOESM2_ESM.xlsx-Suppl_Table_2_-_Sheet_2-Unnamed_42
Caption: Supplementary material 2 (XLSX 6239 kb)
Genes (21): SERPINE1, MCM4, THBS1, NF2, ITGB3, ANGPT1, DDX3X, PRMT2, ROCK2, PRKG1, SRRT, NES, NEDD9, MBNL2, DST, DDR2, TLR4, CCNE2, CAB39, EDN1, SESN3

Column: 204_2015_1658_MOESM2_ESM.xlsx-Suppl_Table_2_-_Sheet_2-Unnamed_43
Caption: Supplementary material 2 (XLSX 6239 kb)
Genes (21): CCNK, CAB39, ROCK2, CDH4, MYOCD, CPAP, DDX3X, PDGFA, VAPB, CSNK2A1, TLK1, MDM2, FBN1, PSME4, MAPKAPK2, CCNE2, SLAIN2, AKT3, NCOA2, IL6ST, CDK6

Column: 204_2015_1658_MOESM2_ESM.xlsx-Suppl_Table_2_-_Sheet_2-Unnamed_44
Caption: Supplementary material 2 (XLSX 6239 kb)
Genes (19): PSME4, DDR2, IQGAP1, MAPKAPK2, LMAN1, MYOCD, CDCA2, SRRT, SERPINE1, ANKRD1, CAB39, MAP4K5, CCNE2, INHBA, ANGPT1, SMARCA2, DLG1, SETD2, NPR3

Column: 204_2015_1658_MOESM2_ESM.xlsx-Suppl_Table_2_-_Sheet_2-Unnamed_45
Caption: Supplementary material 2 (XLSX 6239 kb)
Genes (19): MDFIC, CUL5, NCOA2, CSNK2A1, PRKG1, SRRT, MBNL2, FBN1, MCM4, NEDD9, IQGAP1, PTPRA, LMO7, NIPBL, TLR4, LARP4, UHMK1, NR2C2, EPB41L5

Column: 204_2015_1658_MOESM2_ESM.xlsx-Suppl_Table_2_-_Sheet_2-Unnamed_46
Caption: Supplementary material 2 (XLSX 6239 kb)
Genes (18): RBM26, LMAN1, DDR2, CSNK2A1, NIPBL, GTF2A1, ANKRD1, MET, CDK6, MYOCD, PSME4, E2F3, PTPRA, VAPB, FBN1, ROCK2, MDM2, CDC27

Column: 204_2015_1658_MOESM2_ESM.xlsx-Suppl_Table_2_-_Sheet_2-Unnamed_47
Caption: Supplementary material 2 (XLSX 6239 kb)
Genes (19): UHMK1, NR2C2, DDR2, CUL5, MYOCD, CCNE2, SMARCA2, MET, SERPINE1, MAP3K5, RCAN1, NIPBL, LMAN1, ANGPT1, ITGA1, CAB39, NES, SP4, EDN1

Column: 204_2015_1658_MOESM2_ESM.xlsx-Suppl_Table_2_-_Sheet_2-Unnamed_48
Caption: Supplementary material 2 (XLSX 6239 kb)
Genes (19): CSNK2A1, LMO7, MED7, ITGA1, PSME4, FN1, CDK6, CRCP, IQGAP1, PRMT2, CCNK, NCOA2, CLK4, E2F3, ASPM, GTF2A1, PTBP3, FBN1, CUL5

Column: 204_2015_1658_MOESM2_ESM.xlsx-Suppl_Table_2_-_Sheet_2-Unnamed_49
Caption: Supplementary material 2 (XLSX 6239 kb)
Genes (18): IQGAP1, UHMK1, LMAN1, KAT6A, MYOCD, ASPM, FN1, DDR2, NPR3, CDK13, MAP3K5, SP4, ANKRD1, MAP3K1, MET, FBN1, NF1, E2F3

Column: 204_2015_1658_MOESM2_ESM.xlsx-Suppl_Table_2_-_Sheet_2-Unnamed_50
Caption: Supplementary material 2 (XLSX 6239 kb)
Genes (18): MAP3K5, LMAN1, PTBP3, CLK4, MAP3K1, NES, CUL5, PTPRA, NR2C2, ZNF711, CRCP, EPB41L5, UHMK1, SESN3, PDGFA, RCAN1, ITGB3, USP12

Column: 204_2015_1658_MOESM2_ESM.xlsx-Suppl_Table_2_-_Sheet_2-Unnamed_51
Caption: Supplementary material 2 (XLSX 6239 kb)
Genes (16): GTF2A1, MET, NF1, TLE4, PRMT2, IL6ST, CDK13, CRCP, CUL5, ESCO1, USP12, DDR2, CDK6, DMD, E2F3, TLR4

Column: 204_2015_1658_MOESM2_ESM.xlsx-Suppl_Table_2_-_Sheet_2-Unnamed_52
Caption: Supplementary material 2 (XLSX 6239 kb)
Genes (15): KAT6A, DLG1, PRMT2, SP4, ITGA1, KDM6A, E2F3, ZNF711, RBM26, MAP3K5, CDK6, NIPBL, ITGB3, PRPF6, INHBA

Column: 204_2015_1658_MOESM2_ESM.xlsx-Suppl_Table_2_-_Sheet_2-Unnamed_53
Caption: Supplementary material 2 (XLSX 6239 kb)
Genes (14): TET2, PTPN11, DMD, IL6ST, KAT6A, FN1, MAP3K5, MDFIC, CRCP, MBNL2, MMP16, CAB39, NF1, PDGFA

Column: 204_2015_1658_MOESM2_ESM.xlsx-Suppl_Table_2_-_Sheet_2-Unnamed_54
Caption: Supplementary material 2 (XLSX 6239 kb)
Genes (15): ESCO2, PDGFA, INHBA, PTPN12, CRCP, MAP3K1, PTBP3, TLE4, TGFB2, MDM2, CDC27, NF1, PRPF6, CSNK2A1, ITGB3

Column: 204_2015_1658_MOESM2_ESM.xlsx-Suppl_Table_2_-_Sheet_2-Unnamed_55
Caption: Supplementary material 2 (XLSX 6239 kb)
Genes (15): CDK13, USP12, MBNL2, EDN1, IL6ST, FLT1, CDCA2, DLG1, ITGB3, KDM6A, ANGPT1, MYOCD, USP10, PTPN12, PTPN11

Column: 204_2015_1658_MOESM2_ESM.xlsx-Suppl_Table_2_-_Sheet_2-Unnamed_56
Caption: Supplementary material 2 (XLSX 6239 kb)
Genes (15): NF1, MDM2, ZNF711, NF2, IL6ST, CCNK, PRMT2, IPO8, MDFIC, NIPBL, DLG1, PTPN11, TGFB2, DDX6, NES

Column: 204_2015_1658_MOESM2_ESM.xlsx-Suppl_Table_2_-_Sheet_2-Unnamed_57
Caption: Supplementary material 2 (XLSX 6239 kb)
Genes (13): INHBA, PTPRD, TGFB2, ANGPT1, DDR2, KAT6A, FLT1, CDC27, DMD, ITGB3, NPR3, MDFIC, ATRX

Column: 204_2015_1658_MOESM2_ESM.xlsx-Suppl_Table_2_-_Sheet_2-Unnamed_58
Caption: Supplementary material 2 (XLSX 6239 kb)
Genes (13): DST, CDC27, NF2, EDN1, MAP4K5, PRPF6, IL6ST, MYO5A, IPO8, MBNL2, NCOA2, FLT1, PDGFA

Column: 204_2015_1658_MOESM2_ESM.xlsx-Suppl_Table_2_-_Sheet_2-Unnamed_59
Caption: Supplementary material 2 (XLSX 6239 kb)
Genes (12): PTPN12, USP10, ATRX, KIRREL1, MDM2, PRKG1, DDX6, ANKRD1, EDN1, NF2, PTPRD, CCNK

Column: 204_2015_1658_MOESM2_ESM.xlsx-Suppl_Table_2_-_Sheet_2-Unnamed_60
Caption: Supplementary material 2 (XLSX 6239 kb)
Genes (13): INHBA, CCNE2, MAP4K5, ATRX, EPB41L5, NPR3, NR2C2, ANGPT1, CCNK, KIRREL1, DLG1, NCOA2, TFPI

Column: 204_2015_1658_MOESM2_ESM.xlsx-Suppl_Table_2_-_Sheet_2-Unnamed_61
Caption: Supplementary material 2 (XLSX 6239 kb)
Genes (14): PSME4, IPO8, MDFIC, MAP4K5, PTPN11, DST, GTF2A1, SETD2, TLR4, PTPRD, CCNE2, MBNL2, KIRREL1, ANKRD1

Column: 204_2015_1658_MOESM2_ESM.xlsx-Suppl_Table_2_-_Sheet_2-Unnamed_62
Caption: Supplementary material 2 (XLSX 6239 kb)
Genes (14): PTPRD, PRKG1, TLR4, TGFB2, NR2C2, NCOA2, KIRREL1, TRPC6, SMARCA2, SETD2, DHX9, SCYL2, CDC27, MDM2

Column: 204_2015_1658_MOESM2_ESM.xlsx-Suppl_Table_2_-_Sheet_2-Unnamed_63
Caption: Supplementary material 2 (XLSX 6239 kb)
Genes (14): EPB41L5, NCOA2, SP4, TLR4, ANGPT1, TOB2, FLT1, TNKS2, IQGAP1, PSME4, ANKRD1, GTF2A1, EDN1, CCNE2

Column: 204_2015_1658_MOESM2_ESM.xlsx-Suppl_Table_2_-_Sheet_2-Unnamed_64
Caption: Supplementary material 2 (XLSX 6239 kb)
Genes (14): TNKS2, TLR4, NF2, ANKRD1, SMARCA2, PTPRD, TRPC6, LIMA1, CCNK, NR2C2, GRIA3, MET, PSME4, UGGT1

Column: 204_2015_1658_MOESM2_ESM.xlsx-Suppl_Table_2_-_Sheet_2-Unnamed_65
Caption: Supplementary material 2 (XLSX 6239 kb)
Genes (13): SCYL2, EHMT1, UGGT1, SP4, MIS18BP1, OXTR, IQGAP1, ATRX, NCOA2, NR2C2, USP36, AGFG1, SMARCA2

Column: 204_2015_1658_MOESM2_ESM.xlsx-Suppl_Table_2_-_Sheet_2-Unnamed_66
Caption: Supplementary material 2 (XLSX 6239 kb)
Genes (13): GTF2A1, MET, PTBP3, MAP4K5, CAB39, GRIA3, ANKRD1, KIRREL1, DDX17, AKT3, IQGAP1, EHMT1, TOB2

Column: 204_2015_1658_MOESM2_ESM.xlsx-Suppl_Table_2_-_Sheet_2-Unnamed_67
Caption: Supplementary material 2 (XLSX 6239 kb)
Genes (13): OXTR, LIMA1, DDX17, PRKG1, ELL2, AKT3, TRPC6, SFPQ, SP4, NR2C2, SETD2, MET, CAB39

Column: 204_2015_1658_MOESM2_ESM.xlsx-Suppl_Table_2_-_Sheet_2-Unnamed_68
Caption: Supplementary material 2 (XLSX 6239 kb)
Genes (14): ELL2, SP4, TLL1, PTBP3, AGFG1, CDK13, TLR4, CAB39, CBL, MMP16, EHMT1, ITGA1, CCNE2, UBE2H

Column: 204_2015_1658_MOESM2_ESM.xlsx-Suppl_Table_2_-_Sheet_2-Unnamed_69
Caption: Supplementary material 2 (XLSX 6239 kb)
Genes (14): MIS18BP1, RASSF8, DHX9, UBE2H, DDX17, CAB39, MAP3K1, CDK13, CBL, PTBP3, GRIA3, ITGA1, CSNK2A1, TNKS2

Column: 204_2015_1658_MOESM2_ESM.xlsx-Suppl_Table_2_-_Sheet_2-Unnamed_70
Caption: Supplementary material 2 (XLSX 6239 kb)
Genes (13): ELL2, RO60, OXTR, GTF2A1, UGGT1, ZNF711, RCAN1, PSME4, CSNK2A1, SFPQ, CBL, MYOCD, MAP3K1

Column: 204_2015_1658_MOESM2_ESM.xlsx-Suppl_Table_2_-_Sheet_2-Unnamed_71
Caption: Supplementary material 2 (XLSX 6239 kb)
Genes (14): MMP16, DMD, OSBPL8, CDK13, SP4, EHMT1, PYGO1, MYOCD, NES, SMARCA2, CSNK2A1, RCAN1, ITGA1, ZNF711

Column: 204_2015_1658_MOESM2_ESM.xlsx-Suppl_Table_2_-_Sheet_2-Unnamed_72
Caption: Supplementary material 2 (XLSX 6239 kb)
Genes (14): RASSF8, PRMT2, CBL, MMP16, KLF12, AKT3, MAP3K1, PRPF6, SAR1B, DMD, PYGO1, PTBP3, MYOCD, IQGAP1

Column: 204_2015_1658_MOESM2_ESM.xlsx-Suppl_Table_2_-_Sheet_2-Unnamed_73
Caption: Supplementary material 2 (XLSX 6239 kb)
Genes (13): GALNT5, USP10, KAT6A, MET, PRPF6, PRMT2, ZNF711, CSNK2A1, MED7, SAR1B, RCAN1, PTBP3, LARS1

Column: 204_2015_1658_MOESM2_ESM.xlsx-Suppl_Table_2_-_Sheet_2-Unnamed_74
Caption: Supplementary material 2 (XLSX 6239 kb)
Genes (13): CAB39, USP10, GALNT5, KAT6A, PDGFA, UHMK1, MYOCD, PYGO1, CDK13, DMD, ASPM, PTPN11, AGFG1

Column: 204_2015_1658_MOESM2_ESM.xlsx-Suppl_Table_2_-_Sheet_2-Unnamed_75
Caption: Supplementary material 2 (XLSX 6239 kb)
Genes (13): ESCO1, UHMK1, RO60, RASSF8, TGFB2, PDGFA, UBE2H, PRPF6, DDX17, TLE4, PRMT2, PTPN11, NES

Column: 204_2015_1658_MOESM2_ESM.xlsx-Suppl_Table_2_-_Sheet_2-Unnamed_76
Caption: Supplementary material 2 (XLSX 6239 kb)
Genes (13): KAT6A, PCM1, USP10, ZFX, KLF12, SESN3, CDK6, CBL, ELL2, ESCO1, ZNF711, TGFB2, TLE4

Column: 204_2015_1658_MOESM2_ESM.xlsx-Suppl_Table_2_-_Sheet_2-Unnamed_77
Caption: Supplementary material 2 (XLSX 6239 kb)
Genes (11): TFPI, PDGFA, CSNK2A1, MED7, ZFX, CDK6, DLG1, ITGA1, ESCO2, FLT1, DMD

Column: 204_2015_1658_MOESM2_ESM.xlsx-Suppl_Table_2_-_Sheet_2-Unnamed_78
Caption: Supplementary material 2 (XLSX 6239 kb)
Genes (13): PTPN11, PRPF6, MDFIC, TLE4, TRIM59, ASPM, MYOCD, TET2, NF2, DDR2, TNFRSF10D, MAP3K1, DLG1

Column: 204_2015_1658_MOESM2_ESM.xlsx-Suppl_Table_2_-_Sheet_2-Unnamed_79
Caption: Supplementary material 2 (XLSX 6239 kb)
Genes (13): CASK, ATRX, MDFIC, ZFX, UHMK1, ESCO2, USP10, CDC27, TGFB2, RCAN1, CLK4, SAR1B, LAMA4

Column: 204_2015_1658_MOESM2_ESM.xlsx-Suppl_Table_2_-_Sheet_2-Unnamed_80
Caption: Supplementary material 2 (XLSX 6239 kb)
Genes (12): SESN3, DLG1, NKTR, NF2, DDR2, NIPBL, TLK1, RFX7, CDC27, PCM1, TFPI, PYGO1

Column: 204_2015_1658_MOESM2_ESM.xlsx-Suppl_Table_2_-_Sheet_2-Unnamed_81
Caption: Supplementary material 2 (XLSX 6239 kb)
Genes (13): EDN1, PTPN11, RFX7, FLT1, CDK6, RAB3B, GALNT5, MDFIC, MAP4K5, PRMT2, G3BP1, CLK4, ATRX

Column: 204_2015_1658_MOESM2_ESM.xlsx-Suppl_Table_2_-_Sheet_2-Unnamed_82
Caption: Supplementary material 2 (XLSX 6239 kb)
Genes (13): PPM1K, EDN1, TRIM59, TGFB2, PRKG1, CDC27, NIPBL, ZBED6, KAT6A, UHMK1, CCNK, TNFRSF10D, TLK1

Column: 204_2015_1658_MOESM2_ESM.xlsx-Suppl_Table_2_-_Sheet_2-Unnamed_83
Caption: Supplementary material 2 (XLSX 6239 kb)
Genes (13): PDGFA, MAP4K5, NPR3, RAB3B, ROCK2, PTAR1, ESCO1, FLT1, LAMA4, CCNK, PCBP2, RFX7, PCM1

Column: 204_2015_1658_MOESM2_ESM.xlsx-Suppl_Table_2_-_Sheet_2-Unnamed_84
Caption: Supplementary material 2 (XLSX 6239 kb)
Genes (10): ZNF669, PPM1K, FLT1, CCNE2, NF2, CDK6, EDN1, PRKG1, TLE4, CASK

Column: 204_2015_1658_MOESM2_ESM.xlsx-Suppl_Table_2_-_Sheet_2-Unnamed_85
Caption: Supplementary material 2 (XLSX 6239 kb)
Genes (10): CDK14, KIRREL1, RNGTT, PTAR1, NIPBL, TNFRSF10D, ESCO2, CCNK, ZFX, ATRX

Column: 204_2015_1658_MOESM2_ESM.xlsx-Suppl_Table_2_-_Sheet_2-Unnamed_86
Caption: Supplementary material 2 (XLSX 6239 kb)
Genes (9): TLK1, DLG1, ROCK2, DHX9, LAMA4, NPR3, DDR2, G3BP1, SETD2

Column: 204_2015_1658_MOESM2_ESM.xlsx-Suppl_Table_2_-_Sheet_2-Unnamed_87
Caption: Supplementary material 2 (XLSX 6239 kb)
Genes (10): MDFIC, ZBED6, PCBP2, ZNF669, MCM4, CCNE2, MAP4K5, TLR4, NF2, EPB41L5

Column: 204_2015_1658_MOESM2_ESM.xlsx-Suppl_Table_2_-_Sheet_2-Unnamed_88
Caption: Supplementary material 2 (XLSX 6239 kb)
Genes (9): MCM4, PSME4, ZNF480, TLR4, CDC27, ATRX, CLK4, PRKG1, KIRREL1

Column: 204_2015_1658_MOESM2_ESM.xlsx-Suppl_Table_2_-_Sheet_2-Unnamed_89
Caption: Supplementary material 2 (XLSX 6239 kb)
Genes (10): ROCK2, NIPBL, TLK1, PSME4, TNKS2, CDK14, RFX7, SCYL2, SETD2, SMARCA2

Column: 204_2015_1658_MOESM2_ESM.xlsx-Suppl_Table_2_-_Sheet_2-Unnamed_90
Caption: Supplementary material 2 (XLSX 6239 kb)
Genes (10): EHMT1, TLR4, IQGAP1, MAP4K5, EDN1, CCNE2, SMARCA2, TOB2, ROCK2, RAB3B

Column: 204_2015_1658_MOESM2_ESM.xlsx-Suppl_Table_2_-_Sheet_2-Unnamed_91
Caption: Supplementary material 2 (XLSX 6239 kb)
Genes (10): PPM1K, PRKG1, SCYL2, ZNF480, CCNE2, PTPRA, MED13, RNGTT, IQGAP1, CCNK

Column: 204_2015_1658_MOESM2_ESM.xlsx-Suppl_Table_2_-_Sheet_2-Unnamed_92
Caption: Supplementary material 2 (XLSX 6239 kb)
Genes (9): CDK14, PTPRA, PTAR1, BDP1, TNKS2, NPR3, MET, DHX9, ZNF480

Column: 204_2015_1658_MOESM2_ESM.xlsx-Suppl_Table_2_-_Sheet_2-Unnamed_93
Caption: Supplementary material 2 (XLSX 6239 kb)
Genes (8): MET, DDX17, ROCK2, MCM4, ZNF669, CAB39, TNKS2, EHMT1

Column: 204_2015_1658_MOESM2_ESM.xlsx-Suppl_Table_2_-_Sheet_2-Unnamed_94
Caption: Supplementary material 2 (XLSX 6239 kb)
Genes (8): PSME4, AGFG1, MED13, KIRREL1, CCNE2, SFPQ, ELL2, RBM26

Column: 204_2015_1658_MOESM2_ESM.xlsx-Suppl_Table_2_-_Sheet_2-Unnamed_95
Caption: Supplementary material 2 (XLSX 6239 kb)
Genes (8): EHMT1, H1-3, CBL, SETD2, DDX17, SMARCA2, DHX9, BDP1

Column: 204_2015_1658_MOESM2_ESM.xlsx-Suppl_Table_2_-_Sheet_2-Unnamed_96
Caption: Supplementary material 2 (XLSX 6239 kb)
Genes (8): ELL2, CSNK2A1, ITGA1, EPB41L5, IQGAP1, MCM4, CAB39, MED13

Column: 204_2015_1658_MOESM2_ESM.xlsx-Suppl_Table_2_-_Sheet_2-Unnamed_97
Caption: Supplementary material 2 (XLSX 6239 kb)
Genes (8): FN1, ARFIP1, TLR4, PSME4, SFPQ, MYOCD, BDP1, PTPRA

Column: 204_2015_1658_MOESM2_ESM.xlsx-Suppl_Table_2_-_Sheet_2-Unnamed_98
Caption: Supplementary material 2 (XLSX 6239 kb)
Genes (8): CBL, MET, SCYL2, CAB39, SMARCA2, KLF12, COL8A1, MAP3K1

Column: 204_2015_1658_MOESM2_ESM.xlsx-Suppl_Table_2_-_Sheet_2-Unnamed_99
Caption: Supplementary material 2 (XLSX 6239 kb)
Genes (9): AGFG1, DDX17, IQGAP1, NFAT5, CSNK2A1, ITGA1, TOB2, SFPQ, ZXDC

Column: 204_2015_1658_MOESM2_ESM.xlsx-Suppl_Table_2_-_Sheet_2-Unnamed_100
Caption: Supplementary material 2 (XLSX 6239 kb)
Genes (9): ZNF480, PTPRA, ELL2, CBL, RCAN1, DDX17, MED7, MYOCD, FN1

Column: 204_2015_1658_MOESM2_ESM.xlsx-Suppl_Table_2_-_Sheet_2-Unnamed_101
Caption: Supplementary material 2 (XLSX 6239 kb)
Genes (9): KLF12, MET, ELL2, PYGO1, TNKS2, SUPT16H, CSNK2A1, H1-3, MAP3K1

Column: 204_2015_1658_MOESM2_ESM.xlsx-Suppl_Table_2_-_Sheet_2-Unnamed_102
Caption: Supplementary material 2 (XLSX 6239 kb)
Genes (9): ZXDC, NFAT5, AGFG1, ARFIP1, ITGA1, UHMK1, MYOCD, USP12, RBM26

Column: 204_2015_1658_MOESM2_ESM.xlsx-Suppl_Table_2_-_Sheet_2-Unnamed_103
Caption: Supplementary material 2 (XLSX 6239 kb)
Genes (9): FN1, RCAN1, EHMT1, MED7, DDX17, COL8A1, KLF12, PRMT2, ESCO1

Column: 204_2015_1658_MOESM2_ESM.xlsx-Suppl_Table_2_-_Sheet_2-Unnamed_104
Caption: Supplementary material 2 (XLSX 6239 kb)
Genes (9): ITGA1, ELL2, ESCO2, KAT6A, ZXDC, MED13, PYGO1, SUPT16H, MAP3K1

Column: 204_2015_1658_MOESM2_ESM.xlsx-Suppl_Table_2_-_Sheet_2-Unnamed_105
Caption: Supplementary material 2 (XLSX 6239 kb)
Genes (9): MED7, ARFIP1, DDR2, NFAT5, PDGFA, UHMK1, FN1, RAPGEF2, BDP1

Column: 204_2015_1658_MOESM2_ESM.xlsx-Suppl_Table_2_-_Sheet_2-Unnamed_106
Caption: Supplementary material 2 (XLSX 6239 kb)
Genes (9): PTPN12, CAB39, MAP3K1, PRMT2, ZNF770, SUPT16H, ESCO1, RCAN1, COL8A1

Column: 204_2015_1658_MOESM2_ESM.xlsx-Suppl_Table_2_-_Sheet_2-Unnamed_107
Caption: Supplementary material 2 (XLSX 6239 kb)
Genes (9): KAT6A, UHMK1, CDK6, TLE4, ITGA1, CASK, PYGO1, SFPQ, NFAT5

Column: 204_2015_1658_MOESM2_ESM.xlsx-Suppl_Table_2_-_Sheet_2-Unnamed_108
Caption: Supplementary material 2 (XLSX 6239 kb)
Genes (9): TET2, PDGFA, USP12, FN1, CLK4, ESCO1, ZFX, CBL, RCAN1

Column: 204_2015_1658_MOESM2_ESM.xlsx-Suppl_Table_2_-_Sheet_2-Unnamed_109
Caption: Supplementary material 2 (XLSX 6239 kb)
Genes (8): CSNK2A1, MAP3K1, TLE4, DLG1, JMJD1C, PRMT2, ESCO2, PYGO1

Column: 204_2015_1658_MOESM2_ESM.xlsx-Suppl_Table_2_-_Sheet_2-Unnamed_110
Caption: Supplementary material 2 (XLSX 6239 kb)
Genes (8): MYOCD, ZNF326, NFAT5, ZFX, RAPGEF2, MDFIC, KAT6A, DDR2

Column: 204_2015_1658_MOESM2_ESM.xlsx-Suppl_Table_2_-_Sheet_2-Unnamed_111
Caption: Supplementary material 2 (XLSX 6239 kb)
Genes (8): DLG1, RCAN1, ZNF770, NIPBL, PRMT2, PDGFA, NES, CDC27

Column: 204_2015_1658_MOESM2_ESM.xlsx-Suppl_Table_2_-_Sheet_2-Unnamed_112
Caption: Supplementary material 2 (XLSX 6239 kb)
Genes (8): SOS2, PTPN12, MBTD1, KLF12, RFX7, PYGO1, CASK, KAT6A

Column: 204_2015_1658_MOESM2_ESM.xlsx-Suppl_Table_2_-_Sheet_2-Unnamed_113
Caption: Supplementary material 2 (XLSX 6239 kb)
Genes (8): EDN1, CLK4, RAPGEF2, PDGFA, TLE4, ZXDC, MDFIC, ZBED6

Column: 204_2015_1658_MOESM2_ESM.xlsx-Suppl_Table_2_-_Sheet_2-Unnamed_114
Caption: Supplementary material 2 (XLSX 6239 kb)
Genes (8): TLE4, CCNK, JMJD1C, ZFX, ZNF518A, MED7, PRMT2, CDC27

Column: 204_2015_1658_MOESM2_ESM.xlsx-Suppl_Table_2_-_Sheet_2-Unnamed_115
Caption: Supplementary material 2 (XLSX 6239 kb)
Genes (7): APPL2, ZFX, KAT6A, DLG1, ZNF669, SUPT16H, ZNF326

Column: 204_2015_1658_MOESM2_ESM.xlsx-Suppl_Table_2_-_Sheet_2-Unnamed_116
Caption: Supplementary material 2 (XLSX 6239 kb)
Genes (7): UHMK1, PDGFA, RFX7, NIPBL, MDFIC, DLG1, USP36

Column: 204_2015_1658_MOESM2_ESM.xlsx-Suppl_Table_2_-_Sheet_2-Unnamed_117
Caption: Supplementary material 2 (XLSX 6239 kb)
Genes (7): KIRREL1, MBTD1, EDN1, CDC27, TLE4, SOS2, ESCO1

Column: 204_2015_1658_MOESM2_ESM.xlsx-Suppl_Table_2_-_Sheet_2-Unnamed_118
Caption: Supplementary material 2 (XLSX 6239 kb)
Genes (7): MDFIC, RFX7, CDK6, ZBED6, CCNK, ZFX, SETD2

Column: 204_2015_1658_MOESM2_ESM.xlsx-Suppl_Table_2_-_Sheet_2-Unnamed_119
Caption: Supplementary material 2 (XLSX 6239 kb)
Genes (7): ZNF518A, CDC27, EDN1, NPR3, TET2, DLG1, TLR4

Column: 204_2015_1658_MOESM2_ESM.xlsx-Suppl_Table_2_-_Sheet_2-Unnamed_120
Caption: Supplementary material 2 (XLSX 6239 kb)
Genes (6): SOS2, ESCO2, SCRN3, APPL2, SCYL2, DST

Column: 204_2015_1658_MOESM2_ESM.xlsx-Suppl_Table_2_-_Sheet_2-Unnamed_121
Caption: Supplementary material 2 (XLSX 6239 kb)
Genes (6): ZNF480, CCNK, DDR2, RFX7, MDFIC, ZNF669

Column: 204_2015_1658_MOESM2_ESM.xlsx-Suppl_Table_2_-_Sheet_2-Unnamed_122
Caption: Supplementary material 2 (XLSX 6239 kb)
Genes (6): EDN1, ZNF669, CDH4, CDC27, ZNF770, TNKS2

Column: 204_2015_1658_MOESM2_ESM.xlsx-Suppl_Table_2_-_Sheet_2-Unnamed_123
Caption: Supplementary material 2 (XLSX 6239 kb)
Genes (6): KIRREL1, UGGT1, CCNK, CASK, USP36, APPL2

Column: 204_2015_1658_MOESM2_ESM.xlsx-Suppl_Table_2_-_Sheet_2-Unnamed_124
Caption: Supplementary material 2 (XLSX 6239 kb)
Genes (6): RFX7, KIRREL1, RBM26, NPR3, CLK4, CPAP

Column: 204_2015_1658_MOESM2_ESM.xlsx-Suppl_Table_2_-_Sheet_2-Unnamed_125
Caption: Supplementary material 2 (XLSX 6239 kb)
Genes (5): SETD2, JMJD1C, DST, EHMT1, EDN1

Column: 204_2015_1658_MOESM2_ESM.xlsx-Suppl_Table_2_-_Sheet_2-Unnamed_126
Caption: Supplementary material 2 (XLSX 6239 kb)
Genes (5): EPB41L5, CCNK, ZNF669, AKT3, ZNF326

Column: 204_2015_1658_MOESM2_ESM.xlsx-Suppl_Table_2_-_Sheet_2-Unnamed_127
Caption: Supplementary material 2 (XLSX 6239 kb)
Genes (5): TLR4, CDH4, NPR3, NIPBL, MED13

Column: 204_2015_1658_MOESM2_ESM.xlsx-Suppl_Table_2_-_Sheet_2-Unnamed_128
Caption: Supplementary material 2 (XLSX 6239 kb)
Genes (5): LARS1, DST, KIRREL1, SCYL2, MBTD1

Column: 204_2015_1658_MOESM2_ESM.xlsx-Suppl_Table_2_-_Sheet_2-Unnamed_129
Caption: Supplementary material 2 (XLSX 6239 kb)
Genes (5): ZNF669, TOB2, ZBED6, BDP1, CPAP

Column: 204_2015_1658_MOESM2_ESM.xlsx-Suppl_Table_2_-_Sheet_2-Unnamed_130
Caption: Supplementary material 2 (XLSX 6239 kb)
Genes (5): ZNF480, CAB39, SETD2, CDH4, ZNF518A

Column: 204_2015_1658_MOESM2_ESM.xlsx-Suppl_Table_2_-_Sheet_2-Unnamed_131
Caption: Supplementary material 2 (XLSX 6239 kb)
Genes (5): UBE2H, KIRREL1, EPB41L5, LIMA1, TNKS2

Column: 204_2015_1658_MOESM2_ESM.xlsx-Suppl_Table_2_-_Sheet_2-Unnamed_132
Caption: Supplementary material 2 (XLSX 6239 kb)
Genes (5): TLR4, UGGT1, SFPQ, TNKS2, CPAP

Column: 204_2015_1658_MOESM2_ESM.xlsx-Suppl_Table_2_-_Sheet_2-Unnamed_134
Caption: Supplementary material 2 (XLSX 6239 kb)
Genes (5): TOB2, EHMT1, EPB41L5, CSNK2A1, GNG12

Column: 204_2015_1658_MOESM2_ESM.xlsx-Suppl_Table_2_-_Sheet_2-Unnamed_135
Caption: Supplementary material 2 (XLSX 6239 kb)
Genes (5): TLR4, EHMT1, AKT3, MYOCD, ZNF480

Column: 204_2015_1658_MOESM2_ESM.xlsx-Suppl_Table_2_-_Sheet_2-Unnamed_136
Caption: Supplementary material 2 (XLSX 6239 kb)
Genes (5): KLF12, SCYL2, LIMA1, AKT3, MED13

Column: 204_2015_1658_MOESM2_ESM.xlsx-Suppl_Table_2_-_Sheet_2-Unnamed_137
Caption: Supplementary material 2 (XLSX 6239 kb)
Genes (5): MED13, TNKS2, LARS1, ZXDC, TOB2

Column: 204_2015_1658_MOESM2_ESM.xlsx-Suppl_Table_2_-_Sheet_2-Unnamed_140
Caption: Supplementary material 2 (XLSX 6239 kb)
Genes (5): EHMT1, SFPQ, MED7, UBE2H, TNKS2

Column: 204_2015_1658_MOESM2_ESM.xlsx-Suppl_Table_2_-_Sheet_2-Unnamed_141
Caption: Supplementary material 2 (XLSX 6239 kb)
Genes (5): SFPQ, AKT3, RBM26, ERCC6L2, CBL

Column: 204_2015_1658_MOESM2_ESM.xlsx-Suppl_Table_2_-_Sheet_2-Unnamed_142
Caption: Supplementary material 2 (XLSX 6239 kb)
Genes (5): GLS, CSNK2A1, GNG12, GALNT5, CBL

Column: 204_2015_1658_MOESM2_ESM.xlsx-Suppl_Table_2_-_Sheet_2-Unnamed_143
Caption: Supplementary material 2 (XLSX 6239 kb)
Genes (5): MYOCD, SETX, EHMT1, CSNK2A1, MED13
